Paper: PMC9957794
Source: Rummagene, which extracts columns of genes from supplementary tables. Genes are given as human symbols even where the study used another organism, and not in the table's order.

Column: main.nxml--Gene
Caption: genes identified by Sherlock analysis between the groups. As shown in Fig. 5A–G and **Table 2**  Seven significantly differentially expressed genes verified by subjecting PBMCs from women with ovarian EM and healthy controls to RNA-sequencingTOP3AMKNK1NUCB1SIPA1L2HOXB2GIMAP5MGMT
Genes (14): GIMAP4, SIPA1L2, HOXB2, TOP3A, TPM2, METTL27, RBM18, NUCB1, MGMT, GIMAP5, ENDOG, VAMP4, NMNAT3, MKNK1

Column: main.nxml--Gene_names
Genes (7): GIMAP5, MGMT, MKNK1, NUCB1, HOXB2, TOP3A, SIPA1L2
